Gene lists read by software from the paper's tables and supplementary files (Rummagene). Names were converted to human gene symbols, whatever the organism studied; row order is not kept.

Genes (7): ADH7 CRNN EPGN FABP4 NDRG4 SLN SPRR3
Column: fonc-04-00339.nxml--Gene
Caption: None of the **2**  Differentially expressed genes (FDR q ≤ 0.20) from transcriptome analysis of six samples combined – normal to LGSIL and LGSIL to HGSIL (Log2 transformed)Normal to LGSILC1orf120EPGNNDRG4LGSIL to HGSILADH7AX746562CRNNFABP4SLNSPRR3

Paper: PMC4244708
